Paper: PMC7825922
Gene lists read by software from the paper's tables and supplementary files (Rummagene). Names were converted to human gene symbols, whatever the organism studied; row order is not kept.

Column: main.nxml--Lysosome_ion_channels
Caption: environment needed for cellular entry and uncoating of enveloped viruses (see the summary in **Table 1**)  Lysosomal ion channels and enveloped virusesTPC1TPC2TRPML1TRPML2TRPML3BKTMEM175TWIK2
Genes (8): KCNK6 KNG1 MCOLN1 MCOLN2 MCOLN3 TMEM175 TPCN1 TPCN2
